Paper: PMC8370256
Gene lists read by software from the paper's tables and supplementary files (Rummagene). Names were converted to human gene symbols, whatever the organism studied; row order is not kept.

Column: fvets-08-685548.nxml--Unnamed_0
Caption: > 1, associated with 12 proteins, were identified in Frame 4, as shown in **Table 4**  Relative quantitative data of phosphosites (|log10(FC)| > 1) responding to all amino acids signalAAK1AIM1MAP1BCLAF1CCDC6FLNAHSP90AMAPK1MYH10PDXDC1STMN1TGFB1I1
Genes (10): AAK1 BCLAF1 CCDC6 FLNA HSP90AA1 MAPK1 MYH10 PDXDC1 STMN1 TGFB1I1

Column: Table_1.DOCX-0-Protein_names
Caption: calculated for all identified sites in Frame 4, as demonstrated in Figure 4D and **Supplementary Table 1**  Click here for additional data file
Genes (98): AAK1 ACTN1 AHNAK AKAP12 ANLN AP3B1 ARHGAP35 ARHGAP5 ARHGEF2 ATP2A2 BCLAF1 CALD1 CAMSAP2 CANX CARHSP1 CCDC6 CD2AP CD44 CDH11 CDH6 CHAMP1 CSRP1 CTNNA1 CTNNB1 CTNND1 EIF3C EIF4G1 EIF5B FIP1L1 FLNA GFPT1 GIGYF2 GSK3A HDGF HDGFL2 HSP90AA1 IDH1 ISYNA1 KLC2 KTN1 LARP1 LRRFIP2 MAP4 MAPK1 MAPK3 MARCKSL1 MYADM MYH10 NDRG1 NES NIBAN1 NIPBL NRBP1 OSBPL11 PAK1 PAK2 PDHA1 PDXDC1 PGRMC2 PNISR PNN PPP1R7 PRKAR1A PRKAR2A PSMA3 PTPN12 RANBP3 RBM15 RBM39 RPS3A RRAGC SAFB2 SAMHD1 SH3KBP1 SKIC2 SLC1A5 SLC38A7 SLC39A7 SLIRP SPAG9 SRP72 SRRM1 SRRM2 STK3 STMN1 STRIP1 TCOF1 TGFB1I1 THRAP3 TMPO TMX1 TNS1 USP8 VCL VIM VIRMA XPC ZRANB2
